Paper: PMC9116379
Source: Rummagene, which extracts columns of genes from supplementary tables. Genes are given as human symbols even where the study used another organism, and not in the table's order.

Column: bbac106.nxml--Target_gene
Caption: on SL interactions. We list some recent clinical trials related to SL interactions in **Table 1**  Some recent clinical trials related to SL (https://clinicaltrials.gov/ct2/home). All of the listed agents are inhibitorsPARPATRCHK1WEE1PLK14EBP1CDK9
Genes (5): ATR, WEE1, PLK1, CDK9, CHEK1
